Paper: PMC6334654
Gene lists read by software from the paper's tables and supplementary files (Rummagene). Names were converted to human gene symbols, whatever the organism studied; row order is not kept.

Column: NIHMS1502311-supplement-10.xls-TableS10-Unnamed_3
Caption: Progressive supranuclear palsy (trait 2), leads to neurodegeneration of dopamine neurons (Fig. 5c and **Supplementary Table 10**)
Genes (11): ABCC5, CRHR1, HLA-DRB1, KANSL1, MAPT, NSF, NUCKS1, OVOL1, PLEKHM1, SGCD, SPOCK3
